Source: Rummagene, which extracts columns of genes from supplementary tables. Genes are given as human symbols even where the study used another organism, and not in the table's order.

Genes (19): SHROOM3 SLC7A9 DAB2 CUBN STC1 SH2B3 ALMS1 UMOD GCKR VEGFA SLC34A1 ANXA9 PIP5K1B KCNQ1 DACH1 CST3 PRKAG2 TFDP2 UBE2Q2
Column: v1.xml-Table_2-Nearest_Gene; v1.xml-Table_3-Nearest_Gene

Genes (16): SLC39A8 SH2B3 ADM ULK4 MOV10 PLCE1 CABCOCO1 PLEKHA7 ZNF652 ATP2B1 SLC4A7 MECOM EBF1 JAG1 GOSR2 FGF5
Column: v1.xml-Table_4-Nearest_Gene

Genes (24): MRPS6 PHACTR1 LPA PCSK9 TCF21 CXCL12 RASD1 ZC3HC1 ABO MIA3 UBE2Z ZPR1 LDLR SH2B3 SMG6 WDR12 SORT1 ADAMTS7 MRAS ANKS1A CYP17A1 HHIPL1 PLPP3 COL4A1
Column: v1.xml-Table_5-Nearest_Gene

Genes (9): MEF2C VTA1 ZHX2 PINX1 TRIM47 RASIP1 TRIM65 SH2B3 APOC1
Column: v1.xml-Table_6-Nearest_Gene

Paper: PMC3660426
